Source: Rummagene, which extracts columns of genes from supplementary tables. Genes are given as human symbols even where the study used another organism, and not in the table's order.

Genes (11): ACOX1 ALDH1A3 ALDH3A1 ALDH3A2 CDKN1A CRABP1 CYP1A1 ELF3 MZF1 NCOA2 RARB
Column: ehp0112-001217.nxml--Genes; ehp0112-001217.nxml--Unnamed_0
Caption: all 19 linkages in Table 3. The distributions for the variances are presented in **Table 4**  Estimated mean and median SD (σ) for genes included in the gene interaction network shown in Figure 2GenesALDH10ALDH3ALDH6CRABPCDKN1ACYP1A1ELF3NCOA2RARBZNF42ACOX1

Genes (5): ACOX1 ALDH1A3 CYP1A1 NCOA2 RARB
Column: ehp0112-001217.nxml--From

Genes (10): ALDH1A3 ALDH3A1 ALDH3A2 CDKN1A CRABP1 CYP1A1 ELF3 MZF1 NCOA2 RARB
Column: ehp0112-001217.nxml--To

Paper: PMC1277115
